Paper: PMC12537791
Gene lists read by software from the paper's tables and supplementary files (Rummagene). Names were converted to human gene symbols, whatever the organism studied; row order is not kept.

Column: fmicb-16-1664490.nxml-Table_1-Strain_number
Genes (5): BAG6 ATP5PF F7 PRB3 F11
